Gene lists read by software from the paper's tables and supplementary files (Rummagene). Names were converted to human gene symbols, whatever the organism studied; row order is not kept.

Genes (135): ACVR2A ALG14 ALPK2 ANO3 ARHGAP10 ARMC3 ATXN2 AXIN1 BANK1 BMPR2 BOD1L1 BORA BRAP BRPF3 CA2 CAMSAP2 CDK19 CENPT CHCHD6 CHD7 CLCN7 COL4A1 COL7A1 COMTD1 CSMD1 CTNNA2 CTNNA3 CUL4B DCUN1D2 DHRSX DISC1 DRGX DUSP6 EBAG9 EGLN1 ELAVL1 EMP1 EPAS1 ERCC6 FUT8 GAS2 GATA3 GGT1 GGT5 GPAM GSG1L GTF3C1 HAO1 HMGA2 HPSE2 ITCH KATNIP KIF6 KNDC1 LAMP2 LARS1 LIN7A LIPM LPCAT2 LPIN1 LRRC75B LRRFIP2 LUC7L MAP1LC3A MAP4 MAP4K5 MAPK1 MAPK10 MARCO MPG MRPL28 MTDH NALCN NELL1 NETO2 NEUROD4 NF2 NFKB1 NMI NOLC1 NPRL3 NR5A2 NUDCD1 OTC OTOGL PCGF5 PCNX1 PDLIM4 PIK3AP1 PITX3 PLA2G4E PPIL2 PRP4K PTPRQ RALGAPA2 RANBP2 RAP1GDS1 RBM24 REPS1 RHBDF1 RNF26 RORA SAMD7 SAXO6 SCAPER SEC24C SLC22A5 SNTG1 SNX16 SOCS2 SORCS1 STIL STK17B STK39 TBC1D32 TDRD1 TFAP2D TMEM132C TMTC2 TOP3B UBA6 UBASH3B UBE2V2 UBR5 UGT8 UNC13C UQCC1 VAMP2 VDAC2 VPS13B VRK1 YPEL1 YTHDC1 ZFYVE9 ZPLD1
Column: 41467_2022_34138_MOESM5_ESM.xlsx-Suppelentary_Data_3-Unnamed_4
Caption: and MN saker populations across the whole genome using XP-EHH66 (top 1% value = 2.1**3**)  Supplementary Data 3

Genes (19): ARHGDIG AXIN1 CLCN7 FAM234A GSG1L GTF3C1 HBA1 HBZ KATNIP LUC7L MPG MRPL28 NPRL3 PDIA2 PGAP6 POLR3K RGS11 RHBDF1 SNRNP25
Column: 41467_2022_34138_MOESM6_ESM.xlsx-Supplementary_Data_4-Supplementary_Data_4_Genes_in_the_focal_selective_sweep_of_Chr_4
Caption: The strongest selective sweep covers a ~500 Kb region of Chr **4**  Supplementary Data 4

Genes (7): AXIN1 GTF3C1 HBA1 HBZ KATNIP PGAP6 RHBDF1
Column: 41467_2022_34138_MOESM1_ESM.pdf-8-Gene
Caption: in grassland ecosystem balance and human culture have been well recognized for a long time**1**  Supplementary Information

Paper: PMC9613686
